Paper: PMC6996300
Gene lists read by software from the paper's tables and supplementary files (Rummagene). Names were converted to human gene symbols, whatever the organism studied; row order is not kept.

Column: v1.xml-Table_1-Gene
Genes (10): MRPL19 MRPL20 MRPL22 MRPL3 MRPL39 MRPL48 MRPL49 MRPL55 MRPS11 MRPS35
